Source: Rummagene, which extracts columns of genes from supplementary tables. Genes are given as human symbols even where the study used another organism, and not in the table's order.

Genes (9): TP53 MAP2K1 NF1 STK11 CTNNA2 EGFR RET KRAS APC
Column: 41467_2024_55068_MOESM1_ESM.pdf-0-Unnamed_0

Genes (12): MET KRAS TP53 BRAF BRCA1 SMARCA4 PIK3CA ARID1A EGFR BRCA2 STK11 APC
Column: 41467_2024_55068_MOESM1_ESM.pdf-0-Unnamed_2

Genes (7): PRAME MMP2 ACTA2 DAB2 GAPDH COL1A1 TAGLN
Column: 41467_2024_55068_MOESM3_ESM.xlsx-Supplementary_Data_6-Supplementary_Data_6_The_sequences_of_RT-qPCR_primer

Paper: PMC11811181
